Paper: PMC12866560
Gene lists read by software from the paper's tables and supplementary files (Rummagene). Names were converted to human gene symbols, whatever the organism studied; row order is not kept.

Column: 13567_2025_1697_MOESM9_ESM.xlsx-Additional_file_9-Unnamed_4
Genes (196): SLC4A3, PSD4, CENPP, PTPRN, ZNF621, TRANK1, SDR16C5, MAP2, ECM2, NFIL3, ECPAS, ASPM, ASTN2, ROR2, RINL, PXDN, MROH7, CTSL, LGR6, FIGNL2, MTNR1A, CD1A, FRRS1L, RBBP5, CDC14B, FGD3, PTPN7, GSN, LRBA, ZNF462, CAMSAP2, PTPRC, SNTG2, CCK, LYZL4, DENND3, MOS, COL27A1, EFCAB13, STK16, ELP1, IL5RA, OGN, OR2W1, SPTA1, CFAP65, ADI1, TASOR, ADIPOR1, PHF2, SFTPA1, IRX3, TTLL3, SH3TC1, FOXA2, LMOD1, CD1B, SYCP3, OR13C3, BCS1L, TRAPPC12, IL17RC, KIF21B, PTCH1, THUMPD3, SLC46A2, TOPAZ1, DCTN2, SLC22A13, NHEJ1, USP40, WDR31, ZNF281, ADAT1, STAC, OXTR, ABHD5, NUBPL, ZNF142, TOPORS, ACKR2, IL17RE, TTI1, CCDC88C, TEX48, SLC17A8, UFSP2, FAT1, TMEM38B, SUSD1, MOCS2, TNFSF15, SEMA4D, MEGF9, TLR4, KIF15, MUSK, RNF183, SLC5A12, SYNE2, DCDC2C, EDEM1, GIMAP8, GRIN3A, AOX1, GPR25, KIR2DS1, TMEM198, WNK2, KIF19, ASPN, FANCD2OS, CNTRL, SPEG, LAD1, OR6C2, BUB1, FKBP15, ZBTB47, RNF20, FREM3, KIF14, PTPRG, C5, ZNF205, SVEP1, RESP18, KDM5B, FLVCR1, MYO1A, ZNF614, CNGB1, ELOA, TRIM32, ABCA12, TRAF1, RASGEF1C, GARIN4, TNC, SAMD9, AKNA, AIF1, YARS2, DCT, HMCN1, FANCD2, NEFM, DDX59, ZNF852, CYP27A1, HABP4, IARS1, CD1D, ZNF484, ANKZF1, CYLC2, TMT1B, INAVA, NKTR, TIMM17A, ZKSCAN7, PTGR1, BAAT, IRAK2, CYLD, HSDL2, EGFL7, SETMAR, HSD11B1, KRT76, SNRK, IGFN1, WHRN, OMD, MYT1L, ZNF197, RNASEH1, AMBP, OR13F1, OBSL1, NOL8, ZFP28, CDK5RAP2, SECISBP2, ADAMTSL1, ULK4, NT5DC4, NEK1, ADRA1A, PTPDC1, GCFC2, PRDM9, ADRB3, ORM1, DTX3L, CFAP97

Column: 13567_2025_1697_MOESM10_ESM.xlsx-Additional_file_10-Unnamed_4
Genes (12): NKTR, LTO1, PTPDC1, OXSR1, PPP1R12B, PLPP5, CENPP, ECM2, RPL4, ZNF142, ZNF782, SIGLEC10

Column: 13567_2025_1697_MOESM11_ESM.xlsx-Additional_file_11-Unnamed_3
Genes (432): ICE2, NEK5, CASP4, CTSL, AKAP6, TACC2, DDX21, ERLN, VPS9D1, NPDC1, ASPM, ZFP28, HSD17B3, ZNF852, TNXB, CDK20, CSF2RB, TOPORS, SLC22A1, CACNA1I, GLB1L3, NKG7, MRPL38, COL27A1, TIAM2, BUB1, NUBPL, TRIM32, OR10AG1, PTPRN, ZIM3, ZNF197, TF, CD1D, HAUS6, PLIN1, TCAF2, NKTR, COMMD9, SLC17A8, SNRK, SLC4A3, ZNF213, EPHA6, DENND3, CYLC2, ZKSCAN7, SLC5A5, MDH1B, FKBP15, KIF12, ELOA, GIMAP8, RBBP5, TMEM207, XRCC1, IRX3, TNC, LRRFIP2, ASNSD1, RNF20, ST6GAL2, TONSL, TEDC1, CFAP65, MEX3D, CCDC88C, OR7C2, IL9R, MUSK, ADIPOR1, SLC6A5, MUC5AC, FREM3, P4HB, TTI1, LRTM1, CDK5RAP2, NFIL3, NCEH1, FAM151A, CIPC, MTRF1L, TULP2, PDE12, ECHDC1, TOGARAM1, DCLK3, MXRA5, OR2W1, MAP2, PTCHD3, ZNF513, KIR2DL5A, ABCA1, FAM124B, PTCH1, SOWAHC, HSDL2, NLRC5, ZNF575, OR13C3, GATA6, NHSL1, FETUB, MDC1, CCDC66, ZCWPW2, TPO, TLR4, THUMPD3, PTPRC, SLC25A31, ZNF281, MIS18BP1, GALM, SPCS3, MYO1A, TEX9, KRTAP9-1, NUDT22, NRBP2, ASTN2, SRRM2, EPM2AIP1, ALLC, DYNLT5, IGSF5, RINL, CDT1, PALM2AKAP2, NCF4, HSPA4L, LRRC61, SHROOM2, IGSF23, SETMAR, BRINP1, ADGRF1, WDFY4, ECM2, MED1, DHX16, ANOS1, PCNT, GSN, MAST4, XIRP2, ZBED5, ECPAS, LMOD1, TMEM38B, NEK1, OCA2, ADAMTS8, CD1A, OR10T2, MR1, C5AR1, HAP1, BAAT, NOTCH4, TEX48, ABHD5, DCT, SVEP1, ACTL7B, GML, CCER2, C5, OXTR, TFIP11, TRDMT1, C1S, OR6C2, FNDC1, LMTK1, FANCD2, CROCC, ZNF74, ZNF462, ADRA1A, LGR6, ME1, FCN1, ZSCAN4, PRSS53, VSIG8, GCKR, KRT76, MC1R, SPTA1, ASMTL, TCTN2, ADRB3, FBXW12, TASOR, TTLL11, CCDC194, PPL, QRICH2, DTX3L, MEGF9, MTNR1A, CAMK1G, ZSCAN26, CEP120, REELD1, MYT1L, PPP1R18, ATG16L1, SNX25, TRPM7, VPS13B, CDSN, TRAPPC12, SNTG2, IGFN1, ROR2, RAD51AP2, IFI44, TTLL3, FASTKD2, TMEM198, KIR2DS1, PXT1, KIAA1614, IL5RA, BICRA, OBSL1, FRRS1L, ADGRG6, OR5L2, CA5A, AMDHD1, HAPLN3, SPEG, BSPRY, ZBTB38, HYKK, ENPP6, CFAP97, CRYBG3, BATF3, SH3TC1, CASKIN2, GCGR, COL23A1, SERHL2, ERCC6L2, SERPINA4, NEFM, MROH7, SLC22A13, SUSD5, PHF2, CAMSAP2, WHRN, SAPCD2, MCM3, AMBP, HTR7, USH2A, TMEM131, TCOF1, USP6NL, EFCAB5, HERC6, MOS, PHLPP2, RASGEF1C, YARS2, EFCAB13, PYGO1, TIPE3, MEP1A, PTPRG, ANKZF1, SEMA4D, ZMYM1, FAM234A, USH1C, IL32, OR1L6, GCC2, IL27RA, TRIM15, DCDC2C, FHIP1A, IRAK2, ABCA12, ORM1, ZNF135, PAPPA, COL4A3, EGFL7, ANPEP, CEP152, DSCAML1, USPL1, RNF183, MROH2A, RNASEH1, RIMBP3B, UGT3A2, PKHD1, CFAP74, HID1, SYCP3, AOX1, CCK, LRTM3, KNG1, CES5A, PPP1R12A, CCDC18, TOPAZ1, ASPN, USP40, SLC46A2, CNTRL, LAD1, LGALS4, RGMB, KAT2B, PKN3, ZSCAN20, OGN, OSGIN1, CENPF, WDR31, NCKAP5L, KIF21B, KIR3DL2, GLMP, ULK4, AKNA, PPFIA1, GPR25, PXDN, ZBTB47, GARIN4, PRR36, TNFSF15, SEC31A, PCDHA3, NCAPD2, DZIP1, CSNK1D, LLGL2, FOXA2, MOCS2, ACAD11, ZNF484, COL6A3, ADAT1, SH3TC2, ZNF205, TIPARP, TRANK1, SCYL2, MRPL39, ST6GALNAC1, BCS1L, SERPINE3, SDR16C5, SCN11A, SUSD1, ZNF239, TRAF1, RUFY1, CD1B, MYO9B, OR10Z1, CPNE7, PAQR6, AKAP10, WNK2, CNTN4, FBN3, CCL28, CCDC13, ELP1, SARS2, OR13F1, LRBA, GRIN3A, TMEM247, PAX4, MARVELD3, DDI1, LRP11, RESP18, MYOM2, ENPP2, CLDND2, SLC9A9, SYNPO2L, SLC4A1, OR5H6, CCDC178, SYT15, KIF15, THNSL2, FHDC1, TGM7, GDA, ADAMTSL1, SECISBP2, SAXO6, HSD17B4, IRF2BP1, RECK, MUC7, GOLGA4, NTSR2, STAC, SAMD9, LRIG1, KIF19, CROCC2, PTPDC1, NT5DC4, POLD1, SFTPA1, TMEM161A, WDR81, LYZL4, PALB2, INPP5D, TSNARE1, PNMA8A
